Paper: PMC11846462
Source: Rummagene, which extracts columns of genes from supplementary tables. Genes are given as human symbols even where the study used another organism, and not in the table's order.

Column: 12967_2025_Article_6230.nxml-Table_1-Unnamed_3
Genes (6): TRAT1, KIR2DL4, SIRPG, MS4A1, KLRC4, CD8A

Column: 12967_2025_Article_6230.nxml-Table_1-Unnamed_6
Genes (7): MS4A1, CD22, CD79A, FCRL2, PAX5, CD19, CR2
